Paper: PMC11586598
Source: Rummagene, which extracts columns of genes from supplementary tables. Genes are given as human symbols even where the study used another organism, and not in the table's order.

Column: JIMD-47-1129.nxml-TABLE_1-Gene_name
Genes (6): SLC7A7 ASS1 SLC25A13 PC ASL DLD
